Paper: PMC7483052 (part 1 of 4)
Source: Rummagene, which extracts columns of genes from supplementary tables. Genes are given as human symbols even where the study used another organism, and not in the table's order.

Column: 41422_2020_412_MOESM12_ESM.xlsx-DEGs_of_lung-Table_S3_Differentially_expressed_genes_for_each_cell_type_of_lung_and_heart_tissues_during_aging
Caption: Supplementary information, Table S3
Genes (1313): ARHGEF3, CA2, CCND1, ICA1, CDK17, SUB1, SGK1, COL21A1, JAK2, CADPS2, ENTPD1, FTL, OPCML, TNFRSF19, STOM, ITK, ZNRF3, RAD51B, MLANA, CD83, RIMS1, PTPN14, PNPLA7, KIAA1217, RAPGEF4, ALDH1A2, TEAD1, KIF13A, ANXA4, LYST, HHIP, THSD4, RALGAPA2, PLA2G4A, AGPAT4, RHOJ, PREX2, LSAMP, ITGA9, PPM1L, CYP11A1, TPCN1, PIK3AP1, MATK, TSC22D1, ENAH, FLT1, GCNT2, PLEKHA6, TPM1, SLC34A2, DAPK1, ATOH8, TRIM24, SPARC, SLCO2A1, C7, CHKA, SH3PXD2B, HMOX2, CD247, CD84, PRUNE2, STXBP6, CREB5, NEURL1B, CPE, YBX3, CNTN5, CLIP4, STK17B, SLC1A1, SCNN1A, CHL1, CHST3, PLXDC2, MAP3K2, PRICKLE1, SFTPC, PDE2A, PTPRG, CRIM1, STK35, SPOCK3, CD9, BTLA, BHLHE40, EEPD1, TMEM156, PTPN21, RAI14, NFATC2, GPM6A, ITGAD, GMDS, ANKS1A, TES, SNX6, MYO10, LRMDA, SNTG2, CTSH, PRIMA1, NDST3, CPEB1, LMOD1, SIPA1L1, EPN2, TGFBR2, TAGLN2, BMP2K, SLC2A6, DGCR2, ST6GALNAC3, SYTL3, ATP8B4, PTPRC, ITGA4, PSAP, MRC1, ADGRL2, NOVA1, MTHFD1L, KYNU, HLA-DQA1, FGF13, ITPR2, DCC, EIF4A1, ADIPOQ, ZRSR2, MCMDC2, ROR1, NEK3, TMEM91, PRKG1, AP2B1, CDKL1, ID1, FAM171A1, EPS8, INPP4B, ITGA10, CDH10, IMMP2L, ARHGAP17, ARHGAP15, OTOG, AKAP13, GRID2, ROBO2, GRK4, IGF1, LDLRAD4, ARSJ, GARRE1, ANKRD44, PTEN, TMED10, DENND2C, ATP6V0A1, WDR45B, PITPNA, SLC35F4, LRCH1, EPHA5, ERRFI1, MMP19, CD101, AMOTL1, AKT3, B4GALT1, EFCC1, HES1, ATP10A, ARHGDIB, PRKCE, SHLD1, MINDY3, SNRK, RELL1, SELP, RBMS3, ZEB2, ABCA1, CNTRL, KCNK1, MSRB3, ABCC5, OSBPL8, MITF, ARHGAP20, EZR, GALC, CYTIP, PPP1R14C, CD38, CGNL1, FAXDC2, SUGCT, ITGB5, CMC2, RTN4, PID1, CLIC5, MAP3K1, SNX24, PDE3A, GATA6, CDH13, UST, FSTL4, TXNIP, DPYSL3, FBXL17, ACSL1, MSI2, SLCO1B1, HNRNPLL, ZSWIM4, ATRNL1, B4GALNT3, ANXA3, FMNL2, SLC39A8, LTA4H, PIK3C2G, GRID1, VSNL1, MERTK, CYP4B1, TMEM132B, MYO1D, DPP10, ENPP1, HLCS, CLIC4, OXSR1, FHL1, TNS3, AGAP3, XIRP2, RIN3, CEP120, ADAMTS1, MBNL1, PDLIM3, JAG1, TNS1, ADAMTS12, DISC1, ZC3HAV1, TG, GALNT5, GK5, TTN, HLA-DPB1, HECW2, ITIH5, HIPK2, MEIS2, ITGA2, CALM2, PPP3CC, NIBAN1, ITGBL1, ADAM22, ANK3, FARP1, PRICKLE2, BMPER, TPD52L1, IL4R, ATP1B3, NR5A2, FGGY, ERBB4, LY9, GALNT9, NPC1, CFAP251, COL5A3, TBC1D4, CAPZA2, GTPBP3, FAM184A, ARHGAP44, ST8SIA6, DLG2, SCD, TAGLN, GCOM1, ABCC1, CHSY1, DUSP1, CDH1, SH2D1A, TUT7, LAPTM5, SEMA3C, ANTXR2, NET1, COL4A1, ASAP1, SKIL, ANOS1, SWAP70, SEC14L1, RGS2, TNFRSF14, CSF3R, MAP4K5, CD3G, GALNT18, NTNG2, RTKN2, PHLDB2, RASGEF1B, EPB41L2, CARMIL1, PTTG1IP, ZC3H13, FRMD4B, MAGI1, CPNE8, ARAP2, NCKAP5, SLC8A1, TFCP2L1, FCRL5, CNKSR2, ANXA1, PKHD1, CTSS, ZEB1, CADM2, CTNNA3, RBFOX2, ZDBF2, NECTIN1, CBLB, MSN, SORBS1, KLF7, ABI1, FGFR2, TSHZ2, SLIT2, ADGRB3, SEC31A, EXPH5, SYNE2, SNTB1, PDE7A, STRC, NOX4, FAR2, RNF13, HSF5, ARF4, TMEM170B, EPS15L1, RAP1B, RCAN3, TBC1D8, ABHD12, ATP9B, MYO1E, RASAL2, FNIP2, PTPRN2, IRF8, RGS5, LAMA3, SLC15A2, GREB1L, NR4A2, HOMER1, ABCG1, EGFL7, EIF2AK3, LIFR, LRRK2, SLC16A7, FKBP5, GALNT17, ESYT2, TBL1X, KLF12, SLC35F5, AKAP1, TPM4, RNF144B, PPP1R12B, MYLIP, SLCO3A1, ITGAV, FAT4, TRPS1, CCNH, ITGB8, CYBB, GPC6, TARM1, FGD6, SORL1, CCDC141, PACS1, CD47, FER1L6, MAGI2, SLC9A9, SFTPB, RGS6, ALDH1A1, LIMD2, DOCK1, SLC11A1, ENTREP1, CUX2, VGLL3, MMP9, PCDH17, ZBTB16, RGL3, TRIM58, RASSF6, TCF7L2, PLAU, MCF2L2, AGK, WASHC4, ARHGEF17, FOXO1, ATF3, FGF2, MCF2L, LMO3, TMEM117, AKAP12, RNF19A, KCNQ5, SDK1, B4GALT5, RALGAPA1, SLC16A10, PDE8A, CRISPLD2, KLRB1, ARHGAP6, ANXA11, RPH3AL, SKAP1, CSGALNACT1, SLC38A6, ROR2, MAN2A1, TCF7L1, DAAM1, ATP13A3, LMNA, IFFO2, SAMD3, DOCK4, CTNND1, TMEM108, DNM3, SASH1, CCSER1, TFRC, MMD, RAB6B, ASTN2, RAB31, ARHGAP10, ZNF385B, LRP4, RABEP1, PRCP, TRPC6, FOXP2, THSD7A, HAL, PTPN22, RPS6KA3, KANK1, GRAMD2A, TLE1, PLCL1, SORT1, SORCS3, LRRFIP2, EBF1, CD69, THEMIS, APOBEC3G, PLCB4, SESN3, TMOD3, REV3L, ARHGAP45, ARPP21, GAB2, CD58, HIF3A, ADRA1A, STXBP5, CHIT1, PHTF2, MME, CACNA1D, LEPR, PLS3, SH3D19, HS3ST2, MT-ND4, RGS7, CNN3, DENND4A, LRRC8A, IQCB1, ZNF827, NPR3, LAT2, FCN3, NPAS3, MAST4, COBL, DNMT3A, FAT3, FKBP15, ST3GAL5, FAM149A, CBY3, CTNNAL1, ATP6V1B2, NEBL, PGC, MAPRE2, ENPP2, MLLT3, DIPK1A, L3MBTL3, NID1, RAPGEF1, DYNC1LI1, FCRL1, ICAM1, CD109, ZNF331, APBB2, PITPNC1, IFI16, TENT5A, NKD2, TMEM163, PDE4B, OCLN, FOS, CACNB2, CAPN9, PYHIN1, TIMP3, IP6K2, NAV2, LITAF, MICAL3, GLIS3, VIM, UNC5C, YWHAZ, EPHA3, PPP1R15A, CNKSR3, USP15, APOL2, MAMDC2, NDRG1, ELL2, ETNK1, TECR, NTRK3, MYH11, ZC3H7A, CD177, MALRD1, SGCZ, NR4A3, NLGN1, RGCC, ABLIM3, TNIK, EXOC2, ABCB1, PPP1R9A, PKNOX2, PELI1, ANGPTL2, PDGFC, GPNMB, RABGAP1L, PSD3, AHCYL2, ZCCHC7, RTN1, SCARB1, SCIN, DIP2C, EIF4A3, IFI27, RIN2, BACH1, FNDC3B, AQP1, NFASC, CYRIB, PARD3, PPFIA2, HS6ST3, ZNF608, GLI3, MCAM, CP, SPON2, LGR4, MYO1B, LARGE1, PTPRB, CTTNBP2, APBB1IP, SLC7A13, MOB1B, CPAMD8, SCEL, SDC2, MMP28, ARID5B, ADGRA2, ST6GALNAC5, CCL5, PDLIM5, NPAS2, PRKAG2, NEGR1, SPTBN1, GPD2, NHS, CD163, SLC46A2, SLIRP, GPM6B, HIF1A, CD86, CSNK1G3, TINAGL1, SMS, CPM, EYA4, SMAD6, ARHGAP18, EPB41L3, ATOSA, SLC12A2, PLXNC1, CYP27A1, COLEC12, RHEB, TACC1, EVL, EPB41L1, SLCO2B1, FCRL2, UBE2J1, TNK2, ENPP6, FAM13A, ADAMTS6, GPAM, TEC, MID1, RALGPS2, NPNT, VCAM1, COL4A5, NUPR1, CTSD, ALOX5AP, MTUS1, NKD1, FYB1, MFSD2A, SAT1, P3H2, DEPTOR, CALCRL, IQCJ-SCHIP1, CLEC2D, EAF2, MANBA, RAPGEF5, GMCL1, DPT, CD48, RHBDD2, TRPM7, PCGF5, FN1, MAP3K20, GCGR, CLMN, CD74, NTF3, SLC6A4, A2M, TOX, SLC26A5, EFR3B, UPF3A, PICALM, DTWD2, NRP1, AZU1, GPHN, TBX5, BOC, ACTN4, HMCN1, NEDD9, SLC12A6, TFPI, NFKB1, ANGPT2, NCAM1, PGM5, NABP1, LGALS3, PTP4A1, LIMCH1, PLXNA2, NOTCH2, NTN4, EFNA5, BAZ2B, CAMTA1, FOSL2, ARHGAP26, HBEGF, ANKRD55, PPARG, SIK2, PECAM1, RNF220, ID3, P2RX1, CDC42BPA, HDAC9, ATP1B1, PBX1, SCP2, ACSL3, TBXAS1, SPARCL1, CIITA, RIPK2, KATNBL1, PIK3R3, CD36, ZFP36L1, RHOBTB3, NOSTRIN, ANXA6, STK38, NECTIN3, ATM, PDZRN3, FCGR2A, SYNE1, PZP, ABCC4, GUCY1A2, GNAL, MDGA2, TACC2, ANO4, ELF3, CSTB, VWF, VCAN, ESR1, DARS1, DOCK8, CD244, RNF213, MPP3, DNAH5, SLC7A8, DOCK9, KCNMB4, H3-3B, UBA2, PTPN13, ERC2, ATP11A, FDX1, TOX2, NAALADL2, ZNF160, ITGA1, ANXA2, KAZN, LCK, DMXL2, CD226, CEPT1, GADD45A, ST8SIA4, ANKRD28, FOLR2, EVA1C, ECHDC3, FRMD4A, PRR16, RBMS1, LTBP1, PDGFD, B2M, SDCBP, FOSB, ZNF804A, BTG2, SPSB1, UBE2E2, SPAG9, UNC13D, HPGD, FCMR, MAPKAPK2, SMC6, PTPRM, TRAK1, PPFIBP2, OSBPL11, ARRB1, CTSL, FTH1, TMPRSS9, ARHGAP29, ERG, ETS1, OXR1, SLC24A3, DOCK5, TNFSF4, APCDD1, KLF9, SMURF1, ZFPM2, UBL3, PIH1D1, SLC1A3, SGIP1, PTGR1, PGAP1, MAFF, TXNDC11, LDLR, PDE7B, SOD2, GNA13, FUT8, EPHB1, LNX2, KCNB2, NCOR1, COL11A1, KALRN, CEP85L, MCTP1, SLC36A4, SRI, ACTG1, FAM107B, TMTC2, PRLR, ITGA8, NFE2L2, RAPGEF2, NAMPT, TNFSF8, COL6A5, PLCL2, PHYHD1, KLRK1, KLF6, ZNF596, QRFPR, TBC1D16, MGAT5, AFDN, RANBP2, SRGN, ANO6, KIF1B, CYRIA, SERPINE1, LIN7A, TGFBI, VEGFC, FGD2, NCOA3, HMBOX1, RCSD1, MED12L, CD27, ACSS3, STAT4, GNG2, PTPN1, PLCB1, ARRDC3, REPS2, SLC18B1, UBASH3B, CTSK, LYZ, GPC5, EFNB2, LAMA2, DAPP1, TRAF3IP3, HPN, PIK3R1, TRANK1, ID2, STARD3, RNF150, COL5A2, IRAK3, SH3BGRL, CCDC3, GUCY1A1, IFI44L, MATN2, IL6R, AGER, TMC5, C5, CARD9, LAMB1, MYOM1, GRAMD2B, WWTR1, OTUD7B, SNX9, CRYBG3, CDK14, CCL18, STING1, NR2F2, MAN1A1, PLEKHG1, CCN1, IKZF3, GLS, GDF15, KCNK10, CADM1, RGS1, ALCAM, CR1, IGF1R, BCL2L1, MYH10, PLAT, PPM1H, NCKAP1, ELF1, SERPINE2, SERPINB9, SLA, DAPK3, TAP1, NCF4, LPL, RIPOR2, CAMK2D, ADGRF5, IPCEF1, ATP2B4, LMCD1, TESK2, EML1, SNX29, MAGI3, GPD1L, LGMN, NHSL1, IRAG1, GSAP, MOSPD2, SPIRE1, NDEL1, TANK, HIP1, SULT1C4, DHRS3, DYNC1I1, PDE4D, BMP6, FLNB, BICC1, NOCT, ZFP36, WARS1, XYLT1, MGAT4A, BCL2, NELL1, SUSD1, CALD1, PLA2R1, IFT122, KCNAB2, PLAC8, MTSS1, MEGF8, NFIB, HPS3, KCTD13, PPP2R2B, MIS18BP1, MYRIP, TSC22D2, AFF3, ICOS, PTPRT, ACTN3, MDM2, KCNMA1, EFEMP1, GZMB, SLC4A4, CLEC12A, SYN3, NCOR2, ANO2, GABRG3, KLHL32, TOP6BL, RFX2, RUNX1, NKIRAS1, BMP1, JAKMIP2, OSBPL3, TMEM132C, SKI, SPOCK1, RBM47, HLA-DRA, TUFT1, TBC1D1, CYFIP2, HERC1, KCNK13, ITPR1, EYA3, TET1, ITGB6, HDAC4, INPP5D, MLF1, IMPA2, RPS6KA2, F5, SPATA6, NCOA2, NR4A1, LPIN2, WLS, LRRC32, HLF, VAV3, CDH18, FOXO3, ARHGEF28, MX1, ANO1, AGPAT3, TNFRSF6B, EGFR, ANKRD1, TIPE3, CD163L1, PTK2, CCM2, GADL1, HSP90AA1, MECOM, INPP4A, DOP1A, FMN1, NKAIN2, MLPH, FAM9C, NRP2, GPRC5A, ATP8A1, CTSC, HLA-DOB, IFI30, ZDHHC14, BCAT1, EPAS1, ZNF10, C1QTNF7, DPY19L4, ARHGEF38, CAPN2, ABCA3, CEMIP, FERMT2, NEK10, AGR3, SIPA1L2, LTBP4, PAPSS2, COL27A1, RHOF, LMO7, RFX3, ELOVL5, FIGN, RARRES1, RBMS2, SULT2A1, CNTN4, DOCK11, SPRED1, SLC22A3, SLC29A3, DLGAP1, MEIS1, PLD1, RAB11FIP1, ASAH1, SARAF, PDGFRB, LDB2, MALL, EML4, OSMR, FAM135A, PPP3CA, JDP2, SPON1, CD55, AUTS2, ITGAX, VWC2, PTPRK, ATL2, MCCC1, FGR, PRKCB, DGKG, TBC1D9, PLPP2, TXK, LPIN1, PCDH7, SYTL4, NOS1, ATP2B1, STXBP1, RC3H1, RUNX1T1, DRAM1, EDIL3, ILK, IL1RN, FILIP1, WSB1, ALOX5, USP36, FBXO32, LRRC36, PTPN2, ANTXR1, ECE1, HPCAL1, ARHGAP24, ERN1, ARPC3, FGF14, LHFPL6, AGAP1, CACNA1S, CHST9, PDZD2, FLVCR2, BIN2, VIPR1, EGFLAM, SLC22A23, TANC2, CPQ, TAFA2, GLCCI1, CRYBG1, MFGE8, CACNA1A, TCF4, CNPPD1, STARD13, RAB11FIP4, SLC2A14, SVEP1, IRS2, MYOF, STEAP4, OSBPL10, DACH1, SLC40A1, SOAT2, TTC28, STAM, CRY1, PMP22, SPNS2, IGF2BP2, PARM1, SIGLEC11, SGPP2, SRSF7, SH3RF3, LIPA, ATF7IP2, NFKBIZ, SH3RF2, RBPMS, TJP1, ZSWIM5, NOTCH3, SSH2, RAB27B, TSC22D3, PLPP1, INSR, DRAM2, BCL7A, COL6A6, DPYD, PPP1R16B, TIMP2, CTSB, FGF12, SUSD4, EBF2, MCEMP1, AK5, NRXN3, TYR, SPHKAP, PCDH9, CFTR, OGT, ZMYND8, NTRK2, HPSE2, PCSK5, MFHAS1, KCNT2, CAB39L, ENTPD3, TSPAN5, PCCA, ADAMTS8, TMTC1, SEMA6D, ACTR3, GBE1, RASGRP3, MAML2, SMAGP, F8, BMPR2, CCBE1, SHROOM3, SAMD4A, FLI1, FCRL6, RBFOX1, PAG1, NNMT, ADH1B, SLC45A4, NEDD4L, DSG3, IQGAP2, DOCK3, RPS6KC1, STX12, RGN, HERPUD1, OLFM2, BCAM, ATAD2, RABGAP1, PLEKHA5, PLA1A, CTNNB1, PPP1R12A

Column: 41422_2020_412_MOESM12_ESM.xlsx-DEGs_of_heart-Differentially_expressed_genes_of_monkey_heart_during_aging
Caption: Supplementary information, Table S3
Genes (1741): NFAM1, NR1D2, CA5B, CTSB, MT-CYB, NAALAD2, TULP4, ARHGEF28, ADAM19, PTPRG, USP4, LIPN, PTGER3, NRXN1, RORC, PSD3, TSHZ3, RFTN1, FREM1, NDE1, PLXNA4, INPP5A, BAIAP2, GALNT18, MYH6, IL6, PDZRN3, CADM2, BCAS2, GPC6, TIMD4, ECT2L, ANK2, MCUB, CSMD1, S100A6, RAPH1, BAIAP2L1, BRD1, SV2C, ITM2A, MRTFB, AGPAT4, WWP1, SLC1A3, B4GALT5, ITGA2, LRBA, NALCN, SMAP2, RUBCNL, CNTNAP2, NFKBIA, YBX3, PID1, FBXL7, LSAMP, ARHGAP20, PLPP1, CMTM6, MFHAS1, THSD4, XIRP2, LEPR, TBC1D22A, NTM, IFI44L, NEDD9, MYH7B, FRMD4A, PITPNM3, SPOCK3, COL6A3, PRICKLE2, ARHGAP1, BRINP2, CTTNBP2, LGI1, PPEF1, FGL2, CD163L1, TRPM6, ACTA2, WDR64, CYYR1, OBSCN, LIMCH1, TPM3, ENTREP2, ZFHX4, ARHGEF26, ADGRG6, FAM184A, ZFP36L1, CNTLN, AFDN, RRP12, BICC1, NAV1, SLC24A3, C1QC, ITIH5, LGI4, BCL2L1, PPP1R15A, ATP10A, ACTN1, MTMR12, RAPGEF5, HIPK2, PLIN5, CHST11, KBTBD12, SLC2A11, RGL3, PCDH9, AQP7, CCDC146, FSIP2, PREX2, SNX6, MEOX2, HMGN3, GUCY1A1, GCNT2, ANO3, ZNF521, MYOM3, TRIM14, GCOM1, TMEM178A, FOSB, SEPTIN9, GRM8, PTTG1IP, ULK2, KLF7, DEPTOR, AHCTF1, ANO2, FAM120B, BCL6, APP, GBP1, EPB41L4B, TEK, ATP8A1, MEST, CYP4F12, NRROS, PELI1, ACACB, DHRS3, SESN1, BHLHE40, MAP4K3, BCAR3, ECHDC3, TMEFF2, PRUNE2, GREB1L, PIEZO2, ARHGAP22, GSG1L, BCAT1, USP53, PAN3, CLDN11, ST6GALNAC5, ANKH, FGF14, MYPN, ETS1, ABCA8, SH3BP5, RTN1, ZNF423, CFAP69, CNTN2, COL28A1, TUBA8, ANO10, PAPPA, HAMP, EXOC2, SAT1, ARID5A, TSPAN4, RIGI, ERO1A, SVEP1, ERBB4, RIN2, ATP11A, HSPG2, HDAC9, LBH, EYA4, RGS16, DOCK10, BCO2, LAMA4, DACH2, ADK, F13A1, BICD1, TBX20, EFCAB5, GRIN2A, MYOCD, GHR, COCH, LRRC1, GATA6, PUS7, SYNPO, RRAS2, SSBP3, RBP7, TNFRSF10B, PLEKHA5, USP47, CACHD1, MT-CO3, ABHD2, PLA2G2A, FBN1, HTR7, ESR2, SEMA3C, LHFPL6, ANO6, PTP4A2, ADAMTS9, HLA-DQA1, DAPK1, MAFF, LGMN, SCMH1, HEG1, ITGA7, ARRB1, COL4A2, DENND2A, ZNF366, LGR4, IL1RAPL1, CAVIN1, TANC1, TRPC1, CHD7, HS6ST3, DIAPH2, DPYD, UST, LAMA3, MYL3, YWHAZ, ROR1, TTN, TNNT1, PSTPIP2, SGIP1, SMAD3, TSC22D2, RAMP1, MERTK, MYL7, DPYSL3, ARHGAP44, NLGN4X, PDGFB, SRSF10, SAMD4A, GADD45B, GARRE1, ID1, IL1RAPL2, PLXDC2, PCOLCE2, STAB1, SWAP70, TULP3, RHEB, DMXL2, VSTM4, FOXP1, TTYH2, MXI1, TCF7L1, ZNF16, JAZF1, RND3, RGCC, USP45, SDK1, ANXA3, LARP1B, SPTBN1, SMYD2, TMEM182, STOM, FRAS1, PRRX1, ACSS3, SIPA1L2, GABBR1, GNAL, UPF3A, PTPRK, DCAF6, GAB1, MTCH1, SLCO1B1, THSD7B, ARHGAP39, CADM1, ZNF804A, ARHGAP28, SSH2, LMO2, WDFY2, OSBPL6, XPO4, SERPINE2, PARVB, ABTB2, STRAP, REEP1, ARHGAP15, NPY1R, HERC5, GLT8D2, PLD1, SRPX, ESRRG, ARRDC3, CPED1, NRG1, PODN, FN1, EPB41, SEMA6A, RHOU, MS4A4E, POLA1, TIAM1, UNC5C, ABCA1, ARIH1, AASS, RAPGEF1, TSHZ2, CDIN1, PECR, PAK1, TTC39C, RAP1B, ATG10, COL1A1, METTL24, NPR3, COL14A1, ZNF385D, EMP2, KCNB1, SH3RF1, FAT3, ZFP36L2, ALOX5, TNIK, LPAR1, EIF2AK3, MYOM2, F3, CBLB, PRKG1, TET2, KCND3, MKX, BMP10, HIF1A, NCKAP5, MDGA2, COL4A5, ATOH8, EVL, KDM6A, PPM1H, PTPRJ, LAMA2, PRKAG2, PICALM, RALYL, MPP1, NTN1, ITPKB, VCAN, PITPNB, CORO1C, GPR176, CEP85L, SPRED2, SLC43A2, IGF2BP2, TNNT2, MOB1A, SMYD1, TCF4, MSI2, B2M, ITGA6, FMNL2, SDK2, ATG5, CAB39L, TSC22D3, LRP1B, FMO2, CYSLTR2, CTIF, ATL2, SH3RF3, RANBP9, COL5A1, HEBP1, ADAMTS12, ICAM1, MDM2, MPDZ, VWF, TMEM132C, FPGS, TRHDE, GPNMB, MARCHF1, RHOD, PIK3R3, RRAS, HERPUD1, PRAG1, MAST4, AFF4, CHL1, PER1, PRDM1, FCHO2, KICS2, MDFIC2, CRIM1, GPRC5A, TACR1, ZFPM2, FOLR2, EML5, MYO18B, RASGEF1B, PPFIA2, SH3RF2, ADGRD1, NAPEPLD, RIOX2, KLHL3, NTRK2, SEMA5B, FRY, CORO6, NTNG2, TMEM163, TRABD2B, ST3GAL2, ZMAT4, EIF2AK2, SLC16A7, PDE7A, RRBP1, NTN4, CP, TPK1, PPP1R12B, SNTB1, SYN3, IL6R, ACTC1, ENPP1, RBMS3, ELMO1, SBNO2, RAP1GAP2, RCN1, TNFRSF11A, PXN, LARGE1, JARID2, DYNC1I1, NLRC5, PACRG, TNNI3, CHSY3, NET1, PIK3R5, CCDC85A, EPHA6, DISC1, MAP1B, LCLAT1, NACC2, MYRIP, CCN2, AKAP6, ETV1, TRIM7, LMO7, CARS1, STK17B, HES1, DYNC2LI1, TMEM144, CERT1, FCAR, CAV1, IGFBP5, FAM13A, AOPEP, C1QB, MYL4, FOXN3, CACNA2D3, HCN1, ROBO2, LAMC1, RPL3L, MTSS1, CTTNBP2NL, ASTN2, KIFC3, SLC39A14, PRKD1, STAT4, MASP1, PRDM16, RELN, SCN7A, HPGDS, RFTN2, TNFRSF21, CRISPLD2, CAMK2D, RCAN2, TMOD1, PPP1CB, ZNF608, ANTXR2, MEIS2, CORO2B, PLCXD3, AKT3, CHKA, RNF125, LRRC28, SEMA4B, ZNF462, SNAP23, ZHX2, DGKG, PTPRM, ZNF614, SLC2A13, ELF2, SNTB2, MT-ND1, CCNL1, ITLN1, SLCO3A1, MLLT3, FBXO32, RAB31, CHN1, CELF2, AGRN, BMP5, ATP2A2, FGFR1, PRICKLE1, GULP1, MYH9, CLEC1A, SYBU, CIITA, GRM7, HID1, CASQ2, SNX24, PPP2R5C, DENND1A, AGTPBP1, ANXA6, ARF4, RARRES1, TMIGD3, PLCL2, ADAMTS10, TRIM54, ITGBL1, UBC, FOXO3, GPATCH8, CSRP3, MSRB3, CALD1, FOXO1, LIMA1, DOCK5, PEBP4, MAMLD1, CLIC5, LAP3, N4BP1, ARNT, NEK6, GLCCI1, ANKRD1, FNBP1L, BMP1, LRRFIP2, ADCY5, CLTB, DDX5, C1QTNF7, KIF6, FHL2, KANK1, PDE1C, VAT1L, RAP1GDS1, FARP1, SPOCK1, NCEH1, TLE1, NDRG4, SLMAP, INPP4B, MX1, FHOD3, HAPSTR1, GSN, RBM20, PGM5, ERBIN, TAMALIN, SLC44A5, STK38L, FGD5, DDR2, PARP14, PPFIBP2, EPB41L2, MAT2A, SMAD9, CMKLR1, MYO1E, TBC1D16, CDK6, SNRK, SARAF, NRAP, FHIT, ARHGAP18, KIF25, SLC7A2, NKAIN3, RHOJ, GPCPD1, MYLIP, VGLL3, IQCB1, DLG2, ACTN2, RUNDC3B, PI16, EIF1, CACNA2D1, LAMP2, CORO2A, USH2A, CNNM4, DMD, SCARA5, AXL, HM13, B4GALNT3, AHI1, TLDC2, MARK3, FAM20A, PI4K2A, RALGAPA2, PDE8A, ATP1A4, TNFRSF11B, SP140, NOVA1, FAM135A, KCNAB1, SPTB, NLGN1, IGF1, SYN2, FTH1, CFD, CNOT6L, LRRC27, ADAM18, ATOSA, SYNPO2, AJAP1, NEURL1B, EPAS1, ALDH1A1, KCNAB2, SLC16A10, NAB1, PDLIM3, SMAD1, TBL1XR1, LRSAM1, RAPGEF2, SORT1, STAT3, DACH1, JDP2, CSGALNACT2, LY86, IPCEF1, SNX10, C2CD5, CIT, SDC4, HPCAL1, GALNT2, SLC4A4, LMO3, TBX5, DYSF, SULF2, RALGPS2, PLCB1, TCF7L2, ANKRD42, RMDN1, KCNQ5, GLUL, HIP1, NTNG1, ZNF385B, PRKCI, PCDH7, PSMA1, PLA2G4A, TIAM2, EHD4, KLF4, IDH2, CCM2, DCN, EVA1C, COL3A1, TNFSF10, EDA, YAP1, SMOC2, CNTN4, CERS6, GLS, SGCZ, ASB18, VIT, FLVCR2, PPARGC1B, HCK, MAML3, ASCC1, TSC22D1, SLC6A1, NEBL, TRIM5, SCD5, ITPR3, ACER2, RBMS2, IFT122, PHF21A, TRIM55, C1QTNF1, PMP22, SORCS1, RORB, SDCBP, LMOD2, TRIML2, GRAMD2B, PDK4, ZNF821, ASAP1, TAGAP, BCLAF3, CSRNP1, PRKX, LANCL3, IL6ST, AAK1, NR4A3, PER2, TMEM178B, TBC1D1, PALMD, PAMR1, FILIP1, ERRFI1, TMEM44, UTRN, DDX60, PIR, SHLD1, WT1, PARM1, THBS4, LRRFIP1, PIP4K2A, EZR, FER, RRAD, MNDA, XYLT1, TNS2, MPP7, DSTN, CD86, PDE10A, CLIP1, H3-3B, FAT4, MLIP, CTNNA1, SLC2A14, SLC9A9, ADGRL3, BLNK, ARAP2, JMY, CYP39A1, ROBO1, LHFPL3, ABR, SCAMP1, ARFGEF3, GABRG3, MYL2, DPY19L1, PDE3A, FCRL1, KIAA1958, NRXN3, SLC12A7, KCTD16, HACL1, CPXM2, TRIM22, ENG, KIRREL3, MLXIP, MALRD1, MACROD2, TGFBR3, CRACDL, ARHGEF6, CCDC91, SCIMP, SLC22A23, DENND4A, TMEM233, IL18R1, LMNTD1, LMNA, PTCHD1, GARNL3, LPCAT3, CASK, FCRL6, WDFY3, LDLRAD3, ABRA, GOLPH3, PDE5A, HLA-E, MS4A6A, GALNT17, STK10, TGM2, TRIM58, HIF3A, ADAMTS19, ANGPT1, VEGFA, EBF1, GPD2, BTG2, DOCK11, ITPR2, RSRC1, SORL1, MFGE8, MAGI2, RUNX1, TNPO1, EBF3, FAP, SDC2, ATRNL1, ARHGAP21, LRP6, NEXN, SLC44A1, PARD3, WNT9B, APOD, MICAL2, FREM2, AZU1, SORBS2, QRFPR, MEI4, LAMB1, CCDC80, ENOX1, NCOA3, IGSF10, SH3PXD2B, CCDC3, MYOM1, CRY1, CCBE1, CD44, RETREG1, NUAK1, ZBTB46, NOSTRIN, LPIN1, JPH2, NINJ2, DNAH11, WDPCP, STOX2, MEGF9, RIC1, ZNF10, GNS, PGM2L1, PAM, AKAP12, YAF2, MEF2C, TRPS1, SGCG, SPARC, DGKE, TLL1, TMEM184B, SLC25A4, LITAF, ZSWIM4, SUGCT, DAB2, CYFIP1, CLIC4, RLIM, FSTL1, STXBP5, MMRN1, DKK3, PABPC1, CCM2L, TMCC3, AR, SORBS1, EPB41L1, PDE3B, FGD2, APOLD1, SEMA5A, CEMIP2, PLAGL1, SAMD5, MB21D2, PDE4D, CARHSP1, SLIT2, AZIN1, ARL15, PDGFC, SLC25A25, IFI44, SAMHD1, NFIB, NFATC2, ACSL3, ANKS1B, CD226, REEP3, GPT2, ATP9A, SIN3A, TPM1, PELI2, NR3C1, OSBPL3, DAPP1, GRK4, LMO1, BNC2, RGMA, PTK2B, NEK10, ZFP36, NRP2, FHOD1, MEF2A, GFRA2, CD36, STRC, SEMA3E, DNAAF9, COL4A1, CPEB1, PER3, SLC30A7, LNPEP, PKD2, CRPPA, C5, ASTN1, RANBP17, KANK3, ADAM22, DIP2C, RYR2, CNOT12, PPFIBP1, PEPD, PCLO, DSCAM, MYH7, ETV6, RAB8B, FNIP2, IL13RA2, CDK14, SLC27A6, SEC14L1, CABCOCO1, ABCG1, CTNND1, ROCK2, MYO5A, TSPAN5, NR1H3, EPHA2, MGAT5, BEGAIN, ADGRF3, TMTC1, CACNA1C, IFI27, ARHGAP6, MED13L, EYA1, SUSD4, MYOC, SGSM1, AHNAK, CASZ1, PCDHGA4, RASGRF2, ADAMTS20, TRPV4, NPNT, WFS1, RNF180, PLEKHA7, CFLAR, TENM3, TIPARP, LDB2, MICAL3, HSPA5, NR4A2, DAB2IP, DNAJC1, LDB3, NRP1, SCTR, CELSR1, TSPAN7, ST6GALNAC3, CDKAL1, CMTM4, GSAP, SPARCL1, NT5E, C17orf67, SOD2, EDNRA, QTMAN, ATXN7L1, KCNK2, CATSPERB, DAB1, NCAM2, CPVL, CNKSR3, CUX1, CACNB2, ABCA10, TRIM71, SPAG16, PDE1A, CHST9, TNNC1, DUSP1, NFIA, PLXNA2, FRMD4B, SH3GL2, SRGN, CORIN, ATF3, RABGAP1L, ARHGAP26, ANO4, WWTR1, ADAMTS1, PACSIN2, CTNNAL1, DAPK2, FCHSD2, SKI, ENTPD1, HNRNPLL, PCSK5, SEPTIN11, FILIP1L, ITM2B, TMEM54, LPL, KLHL7, ATP2C1, GALNT15, RBFOX1, DCLK1, LDLR, SYNDIG1, NDST3, TRIM25, RCAN1, STAMBPL1, RERG, MPPED2, FTL, CYTH3, STK32B, HECW2, MAP2, CACNA1S, CD82, DAP, NKD2, CLMN, GPR157, SLCO2A1, COBL, CRACD, ACTN4, MXRA7, FBN2, WWOX, SQSTM1, KCND2, CHLSN, CRYBG3, EBF2, NIBAN1, ASB3, CDHR3, PHACTR1, NNMT, APBA1, CPPED1, OSBPL10, AUTS2, PLCL1, THRAP3, ANKRD44, H3-3A, SLC8A1, FRMD3, FKBP5, CGNL1, CDH13, TBL1X, MAGI3, PRCP, EMILIN2, EXTL3, JMJD1C, SLC4A7, EPSTI1, SLC47A1, IRAK2, DDIT4, MARCHF3, CTBP2, HLA-F, PLEKHA6, EFEMP1, ASAH1, CAMK1D, ALCAM, TPM2, CNN3, TBC1D8, UGT8, COQ10B, NISCH, CNTFR, STX3, FLI1, COLEC12, ARHGAP24, VEGFC, COL27A1, SYNE2, LIN7A, LIMS2, PREX1, TACC2, EYA2, MAML2, PPP2R3A, SSBP2, PCDH17, TIMP3, ANK3, ME2, SMAD6, PML, MCTP1, VAV3, ADGRL2, TFDP2, N4BP2L1, FBLN5, SASH1, UBE2E2, EPB41L3, SORCS2, C4orf17, PPIP5K2, C7, CTSS, GLIS3, GYPC, ST3GAL5, FABP4, EFHD1, KCNJ3, GFRA1, THRB, NRG3, RGS9, ATAD2, ETNK1, IFNGR1, MCL1, FSD1L, ABCC9, GLDN, TNFRSF19, PARP8, EPHA7, MT-ATP6, WIF1, MYLK3, ABCC4, C3, KBTBD2, ITGA8, ADGRE5, INSR, TP63, PDE7B, HUNK, RIPOR2, CDA, ZDHHC14, EGFL7, HLA-DPA1, ZBTB7C, CACNA1E, LRRK1, ARPC3, CDH19, SOX6, PALM2AKAP2, CDON, FLT4, BMAL1, NCAM1, TNFRSF1A, COLEC10, NSUN7, ZMIZ1, MLF1, LVRN, PCCA, THSD7A, RAB5A, NR4A1, TRAPPC9, MTM1, MED12L, PPARG, PIK3AP1, SMAD7, CD109, CYTH4, LHFPL2, UNC5D, ANXA1, IL12RB2, PKN3, IGFBP4, KLHL5, DTNA, AKAP13, PALM, SLIT3, CCDC141, MTUS2, IGF1R, SCARA3, INHBA, MN1, L3MBTL4, SFMBT2, LRP1, SON, SKAP1, SERINC5, SKIL, HERC6, FGF12, MT-ND3, ADGRB3, ERC1, ZBTB16, SH2D1A, EMCN, FADS2, IRF8, ADARB2, TRA2B, DCLK2, CTNNA3, IRF1, SPRED1, SEMA6D, LRMDA, GAK, TSPAN11, EXOC6, FBLN7, ARHGEF12, EGR1, GRK5, NDST4, AARS1, CRY2, ACTA1, FAM171A1, MTHFD1L, STRN, HIVEP1, BMPER, TNS3, FOSL2, TTC28, THEMIS2, BCL2, EXPH5, CNTN3, TECRL, DTWD2, KCTD8, CLASP2, VIPR2, MAMDC2, PPP2R2B, GAS6, SMIM14, BTBD10, SIK3, PCNX2, DHX8, RBPMS, COL5A3, IMMP2L, CMIP, CADPS2, LRRC36, EEPD1, CYRIA, DSP, LRRC2, KLF12, NAV3, CPAMD8, FGF7, TOX4, NHS, ATP11B, PBX1, SRL, SLCO1A2, AFF3, REL, SLC1A1, AFAP1L2, GBE1, TUT7, SNTG2, SYNE3, YPEL5, FGF13, ARHGAP42, UBAP1, DIPK2A, ACTR2, PALLD, MGLL, NAALADL2, HDAC4, C1QA, PKHD1L1, NCOR1, CD34, FAM89A, MT-ND4, MX2, CPNE8, LRRTM4, FYB2, DOCK8, PHTF2, ABLIM1, NTRK3, MB, KLHL29, PPIL6, OXR1, WSB1, SYNE1, ABCC1, IGFBP3, ADAM23, HMCN1, EPHA3, ME3, GRID1, NELL1, MT-CO2, RALGPS1, LTBP1, TNFAIP3, SORCS3, TENM2, MAPK11, MINDY2, CCN5, SCN5A, KANK4, NFKBIZ, CD5L, CLEC16A, FHL1, MTR, NPAS3, CPE, NPAS2, SOX10, SIGLEC1, ITPR1, SHROOM3, SESN3, NPPA, SPATA6, GUCY1A2, CARMIL1, TMEM108, PDZD8, ABHD3, RGS6, TNFRSF10D, APBB2, TAGLN2, MT3, MORF4L1, SGCD, MCC, ATP13A3, MT-CO1, LRFN5, RFX2, RYR1, RGS7BP, SLC5A12, ALK, SLC7A7, SOAT1, GRAMD1B, CYP7B1, KIF13A, APOA1, CNKSR2, CCDC102B, CATSPERE, MAN2A1, SH3KBP1, BMP6, REV3L, EFNA5, NECTIN3, CKMT2, CNTN5, FIGN, MAN1A1, MARCHF10, NEGR1, ARID5B, AMD1, CCSER1, TMTC2, PODXL, PDLIM5, SH3D19, RAMP3, ABI1, SNX9, COL5A2, PNRC1, FAM117B, RILPL1, TBC1D4, PPP1R12C, ADAMTS17, PCDHAC2, ATP2B1, KCNH8, IL1R1, CFAP57, PLEKHG1, SLC38A6, BSG, DPP7, ARHGEF3, MAGI1, MID1, PTGIS, ADIPOR2, ZFP37, IQSEC1, GAS7, LIFR, PARD3B, FOS, TMEM117, TOX, TRDN, TBC1D2, MYO1D, PDGFD, POSTN, MPP3, KLF9, SREBF2, COL21A1, CLIC2, GZMK, GFPT2, CD38, TRPC4, MMP16, ELK3, KIAA1755, CPD, ITGB1, RBMS1, IQCJ-SCHIP1, ADH1B, KALRN, TLN2, SCUBE1, SIPA1L1, PRKCQ, MYOZ2, COL18A1, EGFR, AMOTL1, PPP1R13B, IKZF2, SNCAIP, FAM13C, ARHGAP23, RADIL, CD68, TENT2, FGD4, ZEB1, MYO18A, CMYA5, PKP2, FNDC1, CLSTN2, NPHP3, YEATS2, PYGB, ALPK3, P3H2, TMEM135, TMEM154, IFRD1, MYOF, EDIL3, FOXP2, TXNIP, PDE4B, GALNTL6, EML4, PIK3C2A, MITF, POPDC2, EPHX1, HSP90B1, RORA, ADAM10, C16orf96, CREB5, RNF149, ALPK2, TSPAN18, GRID2, EMB, ELL2, PRKCA, PLCB4, MYO15B, GPC5, TRPM3, AGAP1, SRSF7, POU6F2, SLC38A1, TPRG1, FRZB, STK39, CDC42SE2, SLC16A12, NOX4, EPS8, GCH1, STARD13, TMEM268, PHLDB2, KLHL4, ITGB8, WDR72, RASA1, TAPBP, ALDH1A2, VWCE, PRR16, FRMPD4, CPEB3, LPGAT1, ARHGAP10, MECOM, MEOX1, ADGRF5, USP54, ABCA6, STXBP6, NKAIN2, A2M, ABTB3, HOMER1, RIMS1, PSME4, TBX3, CLYBL, CSGALNACT1, MBNL1, DNM1, KIAA1217, SOX5, ITGA1, FCN3, POLR2F, MYBPC3, ADGRV1, RAB20, CDKN1A, PLSCR4, FBXO40, MUSK, CDH2, EDNRB, KLF10, MAP3K5, STIM1, RNF122, MORC3, PXDNL, G3BP2, OSBPL11, ZNF736, DST, KRAS, CD46, CMSS1, GSDME, PIK3R1, GPM6B
